Paper: PMC4312649
Gene lists read by software from the paper's tables and supplementary files (Rummagene). Names were converted to human gene symbols, whatever the organism studied; row order is not kept.

Column: MI2015-364710.nxml--Antibodies
Caption: The antibodies used for immunohistochemical staining are listed in **Table 3**  Antibodies used for immunohistochemical analysesCD86CD68S-100FascinCD83CD209CD304CD123HLA-DRCD3CD4CD8CD161CD25CD69FoxP3CD34CCR4CCR-6
Genes (13): CCR4 CCR6 CD209 CD34 CD4 CD68 CD69 CD83 CD86 CD8A IL3RA KLRB1 NRP1
